Paper: PMC10208152
Gene lists read by software from the paper's tables and supplementary files (Rummagene). Names were converted to human gene symbols, whatever the organism studied; row order is not kept.

Column: KEPI_18_2214392.nxml--Gene_Symbol
Caption: Table S3. From them, almost 50%were hypomethylated for regular consumption compared to no consumption (**Table 4**)  Top 15 differentially methylated CpG sites by marijuana consumptionCSTPP1NDRG3LINC00305SEC24AAHRRSEC16A;SEC16ALOC340107RBM3MCF2L;MCF2LA2ML1APOL1ST6GALNAC3;ST6GALNAC3
Genes (7): A2ML1, AHRR, APOL1, CSTPP1, NDRG3, RBM3, SEC24A
